Source: Rummagene, which extracts columns of genes from supplementary tables. Genes are given as human symbols even where the study used another organism, and not in the table's order.

Genes (13): MSTN, THBS1, ATP1A1, TBP, SLC9A1, PPIA, IGF1, ATP1A2, VEGFA, CLCN1, TFAM, PDK4, ATP1B1
Column: SMS-31-529.nxml--Gene
Caption: (Thermo Scientific, Life technologies AS, Oslo, Norway), according to manufacturer's instructions, as previously described. **2**  Sequences of qRT‐PCR primers utilized for analysis of mRNA abundanceForward primerβ2‐mCLCN1IGF1MSTNATP1A1ATP1B1ATP1A2SLC9A1PDK4PGC1αs1PGC1αs4PPIATBPTFAMTHBS1VEGFA

Paper: PMC7984145
